Gene lists read by software from the paper's tables and supplementary files (Rummagene). Names were converted to human gene symbols, whatever the organism studied; row order is not kept.

Genes (6): EXT1, PTPRC, EXT2, NDST1, NDST2, HPSE
Column: fphys-10-01248.nxml--Factor; fphys-10-01248.nxml--Controls
Caption: revealed that only EXT1 is differentially regulated in periodontitis (p = 4,5519 × 10–6) (**Table 2**)  ANOVA analysis of total, epithelial, and stromal expression domains of investigated factors in control and periodontitis groupSdc1Sdc2Sdc4HPSE1EXT1EXT2NDST1NDST2CD45

Paper: PMC6773826
